Source: Rummagene, which extracts columns of genes from supplementary tables. Genes are given as human symbols even where the study used another organism, and not in the table's order.

Genes (5): CD33 ERBB2 CD22 TNFRSF8 TNFRSF17
Column: pharmaceuticals-14-00674.nxml--Target; pharmaceuticals-14-00674.nxml--Receptor
Caption: relevant to poor internalization and most likely contributes to the controversial effects of GO (**Table 2**)  Summary of endocytosis activities for the receptors for the currently approved ADCsCD33CD30CD22CD79bTrop2BCMAHER2Nectin-4

Paper: PMC8308841
